Paper: PMC8399572
Gene lists read by software from the paper's tables and supplementary files (Rummagene). Names were converted to human gene symbols, whatever the organism studied; row order is not kept.

Column: rcmb.2020-0564LE.nxml--Case_No
Caption: Detailed clinical information was available for all patients with COVID-19 (**Table 1**)  Clinical and Pathological Characteristics of COVID-19 and Control SamplesC1C2C3C4C5C6C7C8C9C10R1R2R3R4R5
Genes (10): C3 C12orf57 C7 C5 C2 CD1D C4A CD1A C9 C6
